Gene lists read by software from the paper's tables and supplementary files (Rummagene). Names were converted to human gene symbols, whatever the organism studied; row order is not kept.

Genes (5): TRA, TRD, IGK, IGH, IGL
Column: supplement-cosmic_bbab220.docx-0-Gene_Symbol
Caption: PDB ID: 5ZKO was selected as a template to produce the final modelled structure (**Supplementary Figure S1**)  Click here for additional data file

Paper: PMC8574963
